Gene lists read by software from the paper's tables and supplementary files (Rummagene). Names were converted to human gene symbols, whatever the organism studied; row order is not kept.

Genes (6): GOPC, IFI16, ITCH, PRKDC, RNF168, TRIM27
Column: mmc2.xlsx-Plotter-Unnamed_1
Caption: HSV-1 at a high multiplicity of infection (MOI; 10 plaque-forming units [PFUs]/cell) (Figure 1; **Table S1**)  Table S1. Quantitative Temporal Analysis of HSV Infection, Related to Figure 1Interactive spreadsheet of the quantitative temporal viromics data from the HSV-1 whole cell lysate (WCL) time course. The “Data” worksheet shows minimally annotated protein data, with only formatting and normalization modifying the raw data. The “Plotter” worksheet enables generation of individual protein abundance changes from the time course. The “Viral classes” worksheet shows the K-means clusters of all canonical HSV-1 proteins, a list of 5 clusters is shown. The “MS Quantification” worksheet shows the number of proteins and peptides quantified. The TMT reagents used to label samples are detailed in the “TMT labelling” worksheet. The “Novel 6FT-ORFs” worksheet contains details of putative additional HSV-1 proteins that increased in abundance over the course of infection

Genes (6): DLG3, DUOXA1, GOPC, ITCH, ITGA4, LRRC1
Column: mmc6.xlsx-Plotter-Unnamed_1
Caption: harvested at the stated times and processed for quantitative proteomic analysis. Data shown in **Table S5**  Table S5. Identification of pUL56 Degradation Targets, Related to Figure 5Interactive spreadsheet displaying whole cell protein changes between cells infected with HSV-1 WT, HSV-1 ΔUL56 or mock. The “Data” worksheet shows minimally annotated protein data, with only formatting and normalization modifying the raw data. The “Plotter” worksheet enables generation of individual protein abundance changes, comparing the different viruses and time points. The “MS Quantification” worksheet shows the number of proteins and peptides quantified. The TMT reagents used to label samples are detailed in the “TMT labelling” worksheet. The “Novel 6FT-ORFs” worksheet contains details of putative additional HSV-1 proteins that increased in abundance over the course of infection

Genes (5): DUOX1, EGFR, IL18R1, SLC1A3, TLR2
Column: mmc7.xlsx-Plotter-Unnamed_1
Caption: term as previously described (Weekes et al., 2014) resulted in >700 quantified host proteins (**Table S6**)  Table S6. Analysis of the Plasma Membrane Proteome in Infected Cells, Related to Figure 6Interactive spreadsheet of plasma membrane protein changes between cells infected with HSV-1 WT, HSV-1 ΔUL56 or mock. The “Data” worksheet shows minimally annotated protein data, with formatting and normalization modifying the raw data. Gene Ontology terms were used to identify proteins associated with the plasma membrane, as described in the text. The “Plotter” worksheet enables generation of individual protein ratios between the three conditions. The ‘MS Quantification’ worksheet shows the number of proteins and peptides quantified

Genes (2189): A2M, AAAS, AAMDC, AARS1, AATF, ABCA12, ABCB10, ABCC1, ABCC3, ABCC4, ABCC5, ABCD3, ABCE1, ABCF1, ABCF2, ABCF3, ABI1, ABLIM3, ABRACL, ACAA2, ACACA, ACACB, ACADM, ACADVL, ACAT1, ACAT2, ACIN1, ACLY, ACO1, ACO2, ACOT7, ACOT9, ACP1, ACP6, ACSL1, ACSL3, ACSL4, ACTA1, ACTB, ACTBL2, ACTG1, ACTL6A, ACTN1, ACTN4, ACTR1A, ACTR2, ACTR3, ACTR5, ACVR2A, ACY1, ADAM10, ADAM15, ADAM17, ADAM8, ADAM9, ADAR, ADCY9, ADGRE2, ADGRG1, ADGRG6, ADGRL2, ADH5, ADIRF, ADK, ADRB2, ADRM1, ADSL, ADSS1, ADSS2, AGAP3, AGK, AGPS, AGRN, AHCY, AHNAK, AHNAK2, AHSA1, AIFM1, AIMP1, AIMP2, AIP, AK1, AK2, AK3, AK4, AKAP8L, AKR1A1, AKR1B1, AKR1C1, AKR1C3, ALCAM, ALDH18A1, ALDH1A3, ALDH1B1, ALDH3A2, ALDH7A1, ALDH9A1, ALDOA, ALDOC, ALOX15B, AMIGO2, AMOT, ANAPC7, ANK3, ANKHD1, ANKRD17, ANO1, ANO4, ANO6, ANP32A, ANP32B, ANP32E, ANPEP, ANTXR1, ANXA1, ANXA11, ANXA2, ANXA3, ANXA4, ANXA5, ANXA7, ANXA8, AOC1, AP1B1, AP2A2, AP2B1, APEH, APEX1, API5, APMAP, APOB, APOC3, APP, APPBP2, APRT, ARCN1, AREG, ARF1, ARF4, ARFGAP2, ARG1, ARHGAP1, ARHGDIA, ARL1, ARL10, ARMC9, ARPC1B, ARPC2, ARPC3, ARPC4, ARPC5, ARPP19, ASCC1, ASCC2, ASCC3, ASNS, ASPH, ASS1, ATAD3A, ATAD3B, ATG3, ATIC, ATP13A3, ATP1A1, ATP1B1, ATP1B3, ATP2A2, ATP2B4, ATP5F1A, ATP5F1B, ATP5F1C, ATP5F1D, ATP5ME, ATP5MG, ATP5MK, ATP5PB, ATP5PD, ATP5PF, ATP5PO, ATP6V1A, ATP6V1B2, ATP6V1E1, ATP6V1G1, ATP6V1H, ATRN, ATRX, ATXN10, ATXN2L, AXL, AZGP1, B2M, B4GALT5, BACE2, BAG2, BAG3, BAG6, BAIAP2, BANF1, BAX, BAZ1A, BAZ1B, BCAM, BCAP31, BCCIP, BCLAF1, BDH1, BID, BLMH, BLVRA, BLVRB, BMPR1A, BMPR2, BOLA2, BOP1, BPNT1, BRCC3, BSG, BTF3, BTF3L4, BTN2A1, BUB3, BYSL, BZW1, BZW2, C11orf98, C12orf57, C19orf33, C1QBP, C1orf210, C1orf35, C3orf52, C5, C8orf33, CA2, CACHD1, CACYBP, CAD, CADM1, CADM4, CALD1, CALM1, CALML5, CALR, CALU, CAMK2D, CAND1, CANX, CAP1, CAPG, CAPN1, CAPN2, CAPNS1, CAPRIN1, CAPZA1, CAPZA2, CAPZB, CARM1, CARS1, CAST, CAVIN1, CAVIN2, CBARP, CBR1, CBX1, CBX3, CBX5, CCAR2, CCDC124, CCDC158, CCDC43, CCDC47, CCDC82, CCT2, CCT3, CCT4, CCT5, CCT6A, CCT7, CCT8, CD109, CD151, CD274, CD276, CD2AP, CD320, CD44, CD46, CD47, CD55, CD58, CD59, CD63, CD70, CD82, CD9, CD99L2, CDC42, CDC50A, CDC50B, CDC5L, CDC73, CDCP1, CDH1, CDH13, CDH2, CDH3, CDH4, CDK1, CDK5, CDK9, CDKN2A, CDSN, CEACAM1, CEBPD, CEBPZ, CELSR1, CELSR2, CEMIP2, CEP170, CFL1, CHCHD2, CHCHD3, CHCHD6, CHD1, CHD1L, CHD4, CHEK1, CHERP, CHLSN, CHORDC1, CHTOP, CIAPIN1, CIP2A, CIRBP, CISD2, CKAP4, CKAP5, CKB, CKMT1A, CLCA2, CLDND1, CLIC1, CLIC4, CLINT1, CLNS1A, CLPB, CLTC, CMPK1, CNDP2, CNN2, CNN3, CNNM4, CNOT1, CNOT12, CNPY2, CNTN1, COA3, COG1, COL17A1, COL6A1, COLGALT1, COMMD3, COPA, COPB1, COPB2, COPG1, COPS3, COPS4, COPS5, COPZ1, COQ8A, CORO1C, COX17, COX4I1, COX5A, COX5B, COX7A2, COX7A2L, COXFA4, CPD, CPNE3, CPOX, CPSF3, CPSF6, CPT1A, CRIM1, CRIP2, CRK, CRKL, CS, CSDE1, CSE1L, CSK, CSNK2A2, CSNK2A3, CSNK2B, CSRP1, CSRP2, CSTA, CSTB, CSTF2, CTBP1, CTBP2, CTCF, CTH, CTNNA1, CTNNA2, CTNNB1, CTNNBL1, CTNND1, CTPS1, CTPS2, CTSB, CTSD, CTTN, CUL3, CUL4B, CUL5, CXADR, CXCL16, CYB5R1, CYC1, CYCS, CYFIP1, CYRIB, DAD1, DAG1, DAP3, DARS1, DAZAP1, DBNL, DCAF7, DCBLD1, DCBLD2, DCD, DCPH1, DCTN1, DCTN2, DCTPP1, DCUN1D1, DDB1, DDI2, DDOST, DDR1, DDT, DDX1, DDX17, DDX18, DDX19A, DDX20, DDX21, DDX23, DDX27, DDX39A, DDX39B, DDX3X, DDX41, DDX42, DDX46, DDX5, DDX54, DDX6, DECR1, DEK, DENR, DFFA, DGKA, DHCR24, DHCR7, DHRS7, DHX15, DHX29, DHX30, DHX36, DHX57, DHX9, DIAPH1, DIMT1, DIS3, DKC1, DLAT, DLD, DLST, DNAAF5, DNAH8, DNAJA1, DNAJA2, DNAJA3, DNAJB1, DNAJB6, DNAJC10, DNAJC11, DNAJC13, DNAJC19, DNAJC2, DNAJC7, DNAJC9, DNM1L, DNPEP, DNPH1, DPCD, DPF2, DPM1, DPP3, DPP9, DPYSL2, DPYSL5, DRG1, DSC1, DSC2, DSC3, DSG1, DSG2, DSG3, DSP, DST, DSTN, DUOX1, DUT, DYNC1H1, DYNC1I2, DYNLL1, DYNLRB1, EBF2, EBNA1BP2, ECE1, ECH1, ECHS1, ECI2, ECPAS, EDAR, EDC3, EDF1, EDIL3, EED, EEF1B2, EEF1D, EEF1E1, EEF1G, EEF2, EFHD2, EFNB1, EFNB2, EFNB3, EFTUD2, EGFR, EHD1, EHD2, EHD4, EIF1, EIF1AX, EIF2A, EIF2AK2, EIF2B3, EIF2B5, EIF2D, EIF2S1, EIF2S2, EIF2S3, EIF3A, EIF3B, EIF3C, EIF3D, EIF3E, EIF3F, EIF3G, EIF3H, EIF3I, EIF3J, EIF3K, EIF3L, EIF3M, EIF4A1, EIF4A3, EIF4B, EIF4E, EIF4E2, EIF4G1, EIF4G2, EIF4H, EIF5, EIF5A, EIF5B, EIF6, ELAVL1, ELOB, ELOC, ELP1, ELP2, EMB, EMC1, EMC2, EMD, EMG1, EML2, ENO1, ENOPH1, ENTPD3, EPCAM, EPHA1, EPHA4, EPHB2, EPHB3, EPHB4, EPPK1, EPRS1, EPS15, EPS8L2, ERBB2, ERBB3, ERH, ERLIN1, ERLIN2, ERO1A, ERP29, ERP44, ESD, ESYT1, ETF1, ETFA, ETFB, ETHE1, EVI2B, EXOSC10, EXOSC2, EXOSC3, EXOSC4, EXOSC6, EXOSC7, EXOSC9, EZR, F11R, F3, F9, FABP5, FAF2, FAH, FAM120A, FAM162A, FAM234A, FAM234B, FANCD2, FAR1, FARSA, FARSB, FAS, FASN, FASTKD5, FAT1, FAT2, FAU, FBL, FBXO22, FDPS, FEN1, FGFBP1, FGFR2, FH, FIS1, FKBP1A, FKBP2, FKBP3, FKBP4, FKBP5, FLII, FLNA, FLNB, FLRT2, FLRT3, FLVCR1, FN1, FN3KRP, FSCN1, FST, FTSJ3, FUBP1, FUBP3, FXR1, FZD1, FZD2, FZD6, FZD7, G3BP1, G3BP2, G6PD, GALNT3, GALNT5, GANAB, GAPDH, GAR1, GART, GATD3, GATM, GBE1, GCLM, GCN1, GDI2, GEMIN4, GEMIN5, GEMIN7, GET4, GFM1, GFPT1, GGCT, GGT1, GLDC, GLG1, GLMN, GLO1, GLOD4, GLRX3, GLRX5, GLS, GLTP, GLUD1, GLUL, GMDS, GMFB, GMPS, GNAI3, GNB1, GNB1L, GNB2, GNG12, GNL3, GOLGB1, GOLPH3, GOPC, GORASP2, GOT1, GOT2, GPC1, GPHN, GPI, GPN1, GPR39, GPR87, GPX1, GRHPR, GRSF1, GRWD1, GSPT1, GSR, GSS, GSTK1, GSTM3, GSTO1, GSTP1, GTF2F1, GTF2I, GTF3C3, GTF3C5, GTPBP4, GUK1, GYS1, H1-10, H1-2, H1-3, H1-4, H1-5, H2AC14, H2AC6, H2AZ2, H2BC14, H2BC21, H3C15, H4C1, HACD3, HADH, HADHA, HADHB, HAGH, HARS1, HAT1, HAX1, HCCS, HCFC1, HDAC1, HDAC6, HDDC3, HDGF, HDGFL2, HDHD5, HDLBP, HEATR1, HEBP2, HECW2, HEXIM1, HIBADH, HIGD1A, HK1, HK2, HLA-A, HLA-B, HLA-C, HLA-F, HLA-G, HMGB1, HMGB2, HMGCS1, HMOX2, HNRNPA0, HNRNPA1, HNRNPA2B1, HNRNPA3, HNRNPAB, HNRNPC, HNRNPD, HNRNPDL, HNRNPF, HNRNPH1, HNRNPH2, HNRNPH3, HNRNPK, HNRNPL, HNRNPLL, HNRNPM, HNRNPR, HNRNPU, HNRNPUL1, HNRNPUL2, HP1BP3, HPRT1, HSD17B10, HSD17B12, HSD17B4, HSDL2, HSP90AA1, HSP90AB1, HSP90B1, HSPA14, HSPA1B, HSPA4, HSPA4L, HSPA5, HSPA6, HSPA8, HSPA9, HSPB1, HSPBP1, HSPD1, HSPE1, HSPH1, HTT, HUWE1, HYOU1, IAH1, IARS1, IARS2, IBA57, ICAM1, ICAM5, ICOSLG, IDE, IDH1, IDH2, IDI1, IFI16, IFIH1, IFNAR1, IFNAR2, IFNGR1, IGBP1, IGF1R, IGF2BP1, IGF2BP2, IGF2BP3, IGF2R, IGHMBP2, IGSF3, IGSF8, IK, IKBKG, IL10RB, IL15RA, IL17RA, IL18R1, IL1RAP, IL6ST, IL7R, ILF2, ILF3, IMMT, IMPA1, IMPDH1, IMPDH2, INSR, IPO4, IPO5, IPO7, IPO8, IPO9, IQGAP1, IRS4, ISG15, ISOC1, ISOC2, ISYNA1, ITCH, ITFG1, ITGA1, ITGA2, ITGA3, ITGA5, ITGA6, ITGAV, ITGB1, ITGB4, ITGB5, ITGB6, ITGB8, JAG1, JPT1, JUNB, JUP, KARS1, KAT7, KCTD12, KCTD6, KDELR1, KDM1A, KHDRBS1, KHSRP, KIAA0319L, KIF2A, KIF2C, KIF5B, KIRREL1, KITLG, KLC1, KLK10, KPNA1, KPNA2, KPNA3, KPNA6, KPNB1, KRR1, KRT1, KRT18, KRT2, KRTCAP2, KTN1, KYAT3, KYNU, L1CAM, LAD1, LAMA3, LAMB3, LAMC1, LAMC2, LAMP1, LAMTOR5, LANCL1, LANCL2, LAP3, LARP1, LARP4, LARS1, LAS1L, LASP1, LBR, LDHA, LDHB, LDLR, LEO1, LETM1, LGALS1, LGALS3, LGR4, LIMA1, LIN7C, LIPG, LMNA, LMNB1, LMNB2, LNPEP, LOC102724594, LONP1, LRBA, LRP1, LRP6, LRP8, LRPPRC, LRRC40, LRRC47, LRRC59, LRRC8A, LRRC8C, LRRC8D, LRRC8E, LRRFIP1, LSM12, LSM3, LSM5, LSM8, LTA4H, LTB4R, LTBR, LTV1, LUC7L3, LYAR, LYPD3, LYPLA2, LYPLAL1, LYZ, M6PR, MACF1, MACROH2A1, MACROH2A2, MAGED1, MAGED2, MAGI1, MAGOHB, MAL2, MANF, MAP2K1, MAP4, MAPK1, MAPK1IP1L, MAPKAP1, MAPRE1, MARCKS, MARCKSL1, MAT2A, MAT2B, MATR3, MCAM, MCCC1, MCCC2, MCM2, MCM3, MCM4, MCM5, MCM6, MCM7, MCMBP, MDH1, MDH2, MDK, MDN1, ME2, MEGF9, MELTF, MET, METAP2, METTL17, MFSD6, MGST1, MGST3, MICB, MIF, MIX23, MKI67, MMP14, MMS19, MPI, MPP1, MPST, MPZL1, MPZL2, MRPL1, MRPL11, MRPL12, MRPL15, MRPL37, MRPL41, MRPL49, MRPS11, MRPS14, MRPS16, MRPS17, MRPS22, MRPS23, MRPS25, MRPS27, MRPS34, MRPS35, MRPS7, MRPS9, MRTO4, MSH2, MSH6, MSI2, MSN, MST1R, MT-CO2, MT-CO3, MT-CYB, MT2A, MTA1, MTA2, MTAP, MTCH2, MTDH, MTHFD1, MTHFD1L, MTHFD2, MTPN, MTREX, MTX2, MUC1, MUC16, MVP, MYBBP1A, MYH10, MYH14, MYH9, MYL12A, MYL6, MYLK, MYO1B, MYO1C, MYO6, MYOD1, MYOF, MYORG, NAA10, NAA15, NACA, NAF1, NAMPT, NANS, NAP1L1, NAP1L4, NAPA, NARS1, NASP, NAT10, NAXE, NCAM1, NCAPD2, NCAPD3, NCAPG, NCBP1, NCKAP1, NCLN, NCSTN, NDC1, NDRG1, NDUFA10, NDUFA12, NDUFA13, NDUFA5, NDUFA7, NDUFA8, NDUFB1, NDUFB10, NDUFB4, NDUFB7, NDUFS1, NDUFS2, NDUFS3, NDUFS6, NDUFS7, NDUFV1, NDUFV2, NECTIN1, NECTIN2, NECTIN4, NEDD4, NEDD4L, NEDD8, NEFM, NEK9, NENF, NFU1, NFX1, NGFR, NHERF1, NHLRC2, NIBAN2, NIFK, NIT1, NIT2, NKRF, NLN, NME1, NME2, NMT1, NNMT, NOB1, NOL9, NOLC1, NOM1, NOMO2, NONO, NOP2, NOP56, NOP58, NOSIP, NOTCH1, NOTCH2, NPC1, NPC2, NPDC1, NPEPPS, NPM1, NPM3, NPTN, NQO1, NRDC, NRG1, NRP1, NRP2, NSA2, NSFL1C, NSUN2, NT5DC2, NT5E, NTPCR, NUCB1, NUCKS1, NUCLEOLIN, NUDC, NUDCD2, NUDT16L1, NUDT5, NUMA1, NUP107, NUP133, NUP153, NUP155, NUP205, NUP210, NUP214, NUP35, NUP50, NUP54, NUP62, NUP85, NUP88, NUP93, NUP98, OAT, OCLN, ODR4, OGDH, OGT, OLA1, OLR1, OPA1, ORC5, OSBP, OSGEP, OSMR, OSTC, OTUB1, OXCT1, OXSR1, P4HA1, P4HB, PA2G4, PABPC1, PABPC4, PABPN1, PACC1, PAF1, PAFAH1B1, PAICS, PAK2, PALLD, PANX1, PAPSS1, PARK7, PARP1, PARP4, PATZ1, PAWR, PBDC1, PBRM1, PC, PCBP1, PCBP2, PCCA, PCCB, PCDH1, PCDH7, PCDHGB5, PCDHGC3, PCK2, PCLAF, PCMT1, PCNA, PCNP, PDAP1, PDCD11, PDCD1LG2, PDCD2L, PDCD4, PDCD5, PDCD6, PDCD6IP, PDE12, PDHA1, PDHB, PDIA3, PDIA4, PDIA5, PDIA6, PDK3, PDLIM1, PDLIM5, PDS5A, PEBP1, PEF1, PELO, PELP1, PEPD, PES1, PEX11B, PFAS, PFDN1, PFDN2, PFDN4, PFDN5, PFDN6, PFKFB3, PFKM, PFKP, PFN1, PFN2, PGAM1, PGAM5, PGD, PGK1, PGLS, PGM1, PGM2, PGRMC1, PGRMC2, PHB1, PHB2, PHC2, PHF14, PHF5A, PHGDH, PHPT1, PICALM, PIEZO1, PIP4P1, PITHD1, PITPNA, PITPNB, PITRM1, PKM, PKP1, PKP2, PKP3, PLAA, PLAU, PLAUR, PLCB3, PLEC, PLIN3, PLOD2, PLPBP, PLS3, PLVAP, PLXDC2, PLXNA1, PLXNA2, PLXNB1, PLXNB2, PM20D2, PMM2, PMPCA, PMPCB, PMVK, PNKD, PNN, PNO1, PNP, PNPT1, PODXL, POLDIP3, POLR2A, POLR2B, POLR2C, POLR2G, POLR2H, POLR2J3, POP1, PPA1, PPA2, PPAT, PPIA, PPIB, PPID, PPIH, PPIL2, PPIL4, PPM1G, PPME1, PPP1CA, PPP1CB, PPP1R14B, PPP1R8, PPP2CA, PPP2R1A, PPP2R2A, PPP3R1, PPP4C, PPP4R3A, PPP5C, PPP6C, PPP6R3, PRDX1, PRDX2, PRDX3, PRDX4, PRDX5, PRDX6, PREP, PRIM1, PRIM2, PRKAG1, PRKCSH, PRKDC, PRMT1, PRMT3, PRMT5, PRMT6, PRNP, PROCR, PROM2, PRP4K, PRPF19, PRPF4, PRPF40A, PRPF6, PRPF8, PRPS2, PRPSAP1, PRPSAP2, PRRC1, PRRC2A, PRRC2B, PRRC2C, PRSS8, PSAP, PSAT1, PSMA1, PSMA2, PSMA3, PSMA4, PSMA5, PSMA6, PSMA7, PSMB1, PSMB2, PSMB3, PSMB4, PSMB5, PSMB6, PSMC1, PSMC2, PSMC3, PSMC4, PSMC5, PSMC6, PSMD1, PSMD11, PSMD12, PSMD2, PSMD3, PSMD4, PSMD5, PSMD6, PSMD7, PSMD8, PSME1, PSME2, PSME3, PSMG1, PTBP1, PTER, PTGES, PTGES3, PTGFRN, PTK2, PTK7, PTMA, PTMS, PTPA, PTPRA, PTPRB, PTPRF, PTPRG, PTPRJ, PTPRK, PTPRM, PTPRS, PTPRU, PTPRZ1, PTRH2, PUF60, PUM1, PURA, PUS1, PUS7, PVR, PWP1, PWP2, PXN, PYCR1, PYCR2, PYGB, PYGL, PYGO2, PYM1, PZP, QKI, QSOX1, QTRT1, RAB11B, RAB14, RAB1B, RAB21, RAB2A, RAB5A, RAB7A, RABGGTB, RAC1, RACK1, RAD21, RAD23B, RAD50, RAE1, RALGPS2, RALY, RAN, RANBP1, RANBP2, RANGAP1, RAP1GDS1, RARS1, RBBP4, RBM12, RBM14, RBM15, RBM22, RBM25, RBM27, RBM28, RBM39, RBM8A, RBMX, RCC1, RCC2, RCN1, RCN2, RDX, RECQL, RELL1, RETSAT, RFC1, RFC2, RFC3, RFC4, RFC5, RIDA, RIF1, RIOK1, RIOK2, RIOX2, RMDN1, RMND1, RNF126, RNF149, RNF2, RNF223, RNF40, RNF5, RNH1, RNPEP, RNPS1, RO60, ROBO1, ROR1, RPA1, RPE, RPL10, RPL10A, RPL11, RPL12, RPL13, RPL13A, RPL14, RPL15, RPL17, RPL18, RPL18A, RPL19, RPL21, RPL22, RPL23, RPL23A, RPL24, RPL26, RPL27, RPL27A, RPL28, RPL29, RPL3, RPL30, RPL31, RPL32, RPL34, RPL35, RPL35A, RPL36, RPL36A, RPL37A, RPL38, RPL4, RPL5, RPL6, RPL7, RPL7A, RPL8, RPL9, RPLP0, RPLP1, RPLP2, RPN1, RPN2, RPP30, RPRD1A, RPRD1B, RPS10, RPS11, RPS12, RPS13, RPS14, RPS15, RPS15A, RPS16, RPS17, RPS18, RPS19, RPS19BP1, RPS2, RPS20, RPS21, RPS23, RPS24, RPS25, RPS26, RPS27, RPS27A, RPS27L, RPS28, RPS29, RPS3, RPS3A, RPS4X, RPS5, RPS6, RPS7, RPS8, RPS9, RPSA, RRBP1, RRM1, RRM2, RRP1, RRP12, RRP1B, RRP7A, RRS1, RSF1, RSL1D1, RTCA, RTCB, RTN3, RTRAF, RUVBL1, RUVBL2, S100A10, S100A11, S100A13, S100A14, S100A16, S100A2, S100A4, S100A6, S100A8, S100A9, SAAL1, SAFB, SAMHD1, SAMM50, SAR1B, SARNP, SBDS, SBSN, SCAF11, SCAMP3, SCARB1, SCARB2, SCFD1, SCP2, SCRIB, SCRN1, SDC1, SDC4, SDCBP2, SDHA, SDHB, SEC11A, SEC13, SEC23A, SEC23B, SEC24A, SEC24C, SEC31A, SEC61A1, SEC61B, SEC61G, SEMA4B, SEMA4D, SENP3, SEPTIN11, SEPTIN7, SEPTIN9, SERBP1, SERPINA1, SERPINB1, SERPINB12, SERPINB2, SERPINB5, SERPINB6, SERPINH1, SET, SF1, SF3A1, SF3A3, SF3B1, SF3B2, SF3B3, SF3B4, SF3B6, SFN, SFPQ, SFXN1, SGTA, SH3BGRL, SH3BGRL3, SH3GL1, SH3GLB2, SHC1, SHMT2, SIAH1, SIGIRR, SIRPA, SKIC3, SKIC8, SKP1, SLC12A2, SLC12A4, SLC12A6, SLC12A7, SLC16A1, SLC16A3, SLC19A1, SLC1A3, SLC1A4, SLC1A5, SLC20A1, SLC20A2, SLC23A2, SLC25A1, SLC25A10, SLC25A11, SLC25A13, SLC25A22, SLC25A3, SLC25A4, SLC25A5, SLC25A6, SLC26A2, SLC29A1, SLC2A1, SLC30A1, SLC30A5, SLC38A1, SLC38A2, SLC38A5, SLC39A10, SLC39A14, SLC39A6, SLC3A2, SLC43A3, SLC44A2, SLC46A1, SLC4A11, SLC4A2, SLC4A7, SLC52A2, SLC5A3, SLC5A6, SLC6A11, SLC6A8, SLC6A9, SLC7A1, SLC7A11, SLC7A5, SLC7A6, SLC9A1, SLCO2A1, SLCO3A1, SLCO4A1, SLIRP, SLITRK6, SLK, SLTM, SMAGP, SMAP1, SMARCA1, SMARCA5, SMARCC1, SMARCC2, SMARCE1, SMC1A, SMC2, SMC3, SMC4, SMNDC1, SMU1, SMURF2, SNCG, SND1, SNRNP200, SNRNP40, SNRNP70, SNRPA, SNRPA1, SNRPB, SNRPB2, SNRPD1, SNRPD2, SNRPD3, SNRPE, SNRPF, SNRPG, SNU13, SNW1, SNX1, SNX13, SNX2, SNX3, SNX5, SNX6, SNX9, SOD1, SON, SORD, SORL1, SPAG5, SPAG7, SPAG9, SPATS2L, SPCS3, SPINT1, SPR, SPTAN1, SPTBN1, SQOR, SQSTM1, SRI, SRM, SRP14, SRP19, SRP54, SRP68, SRP72, SRP9, SRPK1, SRPRA, SRPRB, SRRM1, SRRM2, SRRT, SRSF1, SRSF10, SRSF11, SRSF2, SRSF3, SRSF5, SRSF6, SRSF7, SRSF9, SSB, SSBP1, SSR1, SSR3, SSR4, SSRP1, ST13, ST14, STAM, STAT3, STAU1, STAU2, STEAP3, STEAP4, STIP1, STK24, STMN1, STMN2, STOML2, STRAP, STT3A, STT3B, STUB1, STX10, STXBP4, SUB1, SUCLA2, SUCLG1, SUCLG2, SULF2, SULT1A3, SUMO1, SUMO2, SUPT16H, SUPT5H, SUPT6H, SURF4, SUZ12, SYAP1, SYNCRIP, SYPL1, TACC2, TACSTD2, TAF15, TAGLN2, TALDO1, TARDBP, TARS1, TASOR, TAX1BP3, TBC1D15, TBCA, TBCE, TBK1, TBL2, TCERG1, TCOF1, TCP1, TDRKH, TECR, TELO2, TENM3, TEX10, TFAM, TFG, TFRC, TGFBI, TGFBR1, TGFBR2, TGOLN2, THBD, THBS1, THOC2, THRAP3, THUMPD3, TICAM2, TIGAR, TIMM23, TIMM44, TIMM50, TIMM8A, TIMM8B, TIMMDC1, TIPRL, TJP1, TKFC, TKT, TLN1, TLR2, TMED1, TMED10, TMED2, TMED4, TMED5, TMED9, TMEM109, TMEM132A, TMEM154, TMEM33, TMEM43, TMEM51, TMOD3, TMPO, TMPRSS4, TMSB10, TMT1A, TMX1, TNC, TNFRSF10B, TNFRSF21, TNPO1, TNPO3, TNS4, TOM1, TOMM22, TOMM34, TOMM70, TOP1, TOP2A, TOP2B, TP53I3, TPBG, TPD52, TPD52L1, TPD52L2, TPI1, TPM2, TPM3, TPM4, TPP2, TPR, TPT1, TRA2A, TRA2B, TRAP1, TRAPPC1, TRAPPC10, TRAPPC14, TRAPPC2B, TRAPPC2L, TRAPPC3, TRAPPC4, TRAPPC5, TRAPPC6B, TRAPPC9, TRIM16, TRIM25, TRIM26, TRIM28, TRIM29, TRIM33, TRIP13, TRIP4, TRMT10C, TRMT112, TRMT1L, TSLIG3A, TSN, TSPAN1, TSPAN14, TSPAN15, TSR1, TSTD1, TTC1, TTC4, TTLL12, TTYH3, TUBA1B, TUBA1C, TUBA4A, TUBB, TUBB2B, TUBB3, TUBB4B, TUBB6, TUBB8, TUBG2, TUFM, TWF1, TXLNA, TXN, TXN2, TXNDC12, TXNDC17, TXNDC5, TXNIP, TXNRD1, TXNRD2, TYRO3, U2AF2, U2SURP, UAP1, UBA1, UBA2, UBA6, UBAP2L, UBE2D2, UBE2K, UBE2M, UBE2N, UBE2V1, UBQLN1, UBR4, UBR5, UBTF, UBXN1, UCHL1, UCHL5, UCK2, UFM1, UFSP2, UGDH, UGGT1, UGP2, UHRF1, ULBP3, UMPS, UNC45A, UNC5B, UPF1, UQCR10, UQCRB, UQCRC1, UQCRC2, UQCRFS1, UQCRH, UQCRQ, UROD, USH2A, USO1, USP10, USP14, USP15, USP24, USP39, USP5, USP9X, UTP14A, UTP3, UTS2, VAMP3, VAPA, VARS1, VCL, VCP, VDAC1, VDAC2, VDAC3, VIM, VKORC1, VPS18, VPS28, VPS35, VRK3, VSIR, VTI1B, WARS1, WDR1, WDR18, WDR3, WDR5, WDR77, WRNIP1, WTAP, WWOX, WWP1, WWP2, XPNPEP1, XPO1, XPO5, XPO7, XPOT, XRCC5, XRCC6, XRN2, YARS1, YBX1, YBX3, YME1L1, YTHDF2, YWHAB, YWHAE, YWHAG, YWHAH, YWHAQ, YWHAZ, ZBTB11, ZC3H15, ZC3HAV1, ZC3HAV1L, ZFR, ZNF207, ZNF280C, ZNF326, ZNF622, ZW10, ZYX
Column: mmc7.xlsx-Data-Unnamed_2

Genes (229): AHR, AKIRIN2, APEX2, ASPM, ATF6, AURKA, BCOR, BNC1, BRCA1, BTBD1, BUB1, CBX6, CCDC59, CCNB1, CCNB2, CCND1, CCPG1, CD2AP, CDC20, CDC25B, CDC6, CDC7, CDCA4, CDCA7L, CDT1, CEBPA, CEBPB, CENPB, CENPE, CENPF, CENPH, CENPI, CENPK, CENPQ, CENPT, CENPU, CEP55, CEP57, CETN3, CHCHD2, CHEK1, CHTF8, CKS2, CLSPN, CREBBP, CUEDC2, DCAF13, DCAF7, DNAH5, DNAJC21, DNAL4, DRC4, DST, ECT2, ELK3, EP300, ESRRA, ETS1, FBXO11, FBXW5, FOXM1, FOXP1, GATA2, GMNN, GPBP1, GRHL3, GTF2B, HELLS, HJURP, HOXC11, HSF1, ID1, IFI16, IGFBP3, IKBKE, INO80, INO80B, IRF2BP2, ITCH, KANK2, KANSL1, KAT2A, KCTD1, KDM4B, KDM5B, KDM5C, KIF20B, KIF2C, KLF5, KLHL11, KLHL7, KLK10, KNSTRN, LRPPRC, LRRCC1, MARCHF6, MBD1, MECOM, MED14, MGA, MID1IP1, MIS18A, MIS18BP1, MKI67, MORC3, MTERF1, MTERF3, MTMR4, MYC, NAB1, NACC1, NCOA4, NFRKB, NOSIP, NRIP1, NSD1, NSMCE2, NSMCE3, NSMCE4A, NUSAP1, ODF2, OIP5, PCLAF, PHF19, PHF20, PHF8, PJA1, PKMYT1, PLK1, PML, POC5, POLR1D, POLR2A, PPIL2, PPRC1, PRKDC, RAD51, RAD51AP1, REST, REV3L, RLIM, RNF10, RNF13, RNF138, RNF145, RNF149, RNF168, RNF223, RNF8, RPAP2, RRN3, SACK1D, SETX, SGF29, SGO2, SLF1, SLIRP, SLU7, SMC5, SMC6, SOCS2, SOX13, SPAG5, SPOP, SPRTN, STEAP3, SUMO1, SUMO2, SUMO3, SUV39H1, TADA3, TAF5L, TAF6L, TAF7, TAX1BP1, TCEAL4, TFAM, TFAP4, THBS1, TIPIN, TOPORS, TP53, TPGS2, TPX2, TRIM27, TRIM33, TRIM44, TRIM5, TRIP12, TRPC4AP, TTLL4, TTLL5, UBE2B, UBE2C, UBE2E1, UBL5, USP1, USP33, USP7, VDR, WWP2, ZBED5, ZBTB1, ZBTB14, ZBTB33, ZBTB44, ZC3H13, ZCCHC9, ZCRB1, ZFAND5, ZFAND6, ZFP36L2, ZFYVE21, ZKSCAN1, ZMAT2, ZNF106, ZNF12, ZNF146, ZNF148, ZNF24, ZNF316, ZNF362, ZNF385A, ZNF451, ZNF462, ZNF644, ZNF703, ZNF814, ZRANB3
Column: mmc4.xlsx-DAVID_analysis-Unnamed_1
Caption: with Benjamini-Hochberg-corrected p values of <0.05. Components of each enriched cluster are shown in **Table S3**  Table S3. Manipulation of Host-Cell Pathways during HSV Infection, Related to Figure 2DAVID functional enrichment analysis for proteins downregulated > 2-fold compared to a background of all proteins quantified. Only significantly enriched clusters are shown with Benjamini-Hochberg corrected p < 0.05. There were no significant clusters among proteins upregulated > 2-fold

Genes (587): AAAS, ABCD3, ABCF1, ABI1, ACLY, ACP1, ACTG1, ADAR, ADSL, AHCY, AIFM1, ALDH18A1, ALDH3A2, ALDH7A1, ALDOA, APPBP2, ARCN1, ARL10, ARPC4, ASCC3, ATAD3A, ATP1A1, ATP2A2, ATP5F1A, ATP5F1C, ATP5MK, ATRX, BANF1, BAZ1B, BOLA2, BUB3, BYSL, C1QBP, C1orf35, CACYBP, CAD, CALM1, CAND1, CAPZA1, CAPZA2, CAPZB, CARM1, CARS1, CBR1, CBS, CBX3, CBX5, CCDC124, CCT2, CCT3, CCT4, CCT5, CCT6A, CCT7, CCT8, CDC73, CDK1, CDK9, CFL1, CHCHD3, CHD1, CHTOP, CKAP4, CLTC, COA3, COPA, COPB1, COX4I1, COX5A, COX5B, COX7A2, CRKL, CSE1L, CSNK2B, CSRP2, CSTB, CTH, CTNNBL1, CTPS1, CTPS2, CUL4B, CYC1, CYFIP1, DAD1, DARS1, DCD, DCTPP1, DDB1, DDOST, DDX1, DDX17, DDX20, DDX21, DDX5, DDX54, DEK, DHCR7, DHX15, DHX29, DHX30, DHX36, DHX57, DHX9, DIMT1, DNAJA1, DNAJA2, DNAJA3, DNAJC10, DNAJC9, DNPEP, DRG1, DSG1, DSP, DSTN, DUT, EEF1D, EEF1G, EEF2, EFTUD2, EIF3A, EIF3B, EIF3D, EIF3E, EIF3F, EIF3G, EIF3H, EIF3I, EIF3J, EIF3K, EIF3L, EIF3M, EIF4A1, EIF4A3, EIF4E, EIF4G1, EIF4G2, EIF5B, EIF6, ELAVL1, ELOB, ELOC, ELP1, EMD, ENO1, EPRS1, ERH, ERP44, EXOSC9, FAR1, FARSA, FARSB, FASN, FLNA, FN3KRP, G6PD, GAPDH, GART, GCN1, GDI2, GEMIN4, GFPT1, GLOD4, GMDS, GMPS, GNB1L, GNL3, GOPC, GPN1, GRWD1, GSR, GSTM3, GSTP1, GTF2I, GTPBP4, H1-10, H1-2, H1-3, H1-4, H4C1, HACD3, HADHA, HADHB, HAGH, HAT1, HCFC1, HDAC1, HDAC6, HECW2, HNRNPA0, HNRNPA2B1, HNRNPA3, HNRNPAB, HNRNPC, HNRNPD, HNRNPDL, HNRNPF, HNRNPH1, HNRNPK, HNRNPL, HNRNPM, HNRNPU, HNRNPUL2, HP1BP3, HPRT1, HSD17B10, HSP90AA1, HSP90AB1, HSPA14, HSPA4, HSPA4L, HSPA5, HSPA8, HSPA9, HSPD1, HSPH1, HUWE1, IARS1, IBA57, ILF2, ILF3, IMMT, IMPDH2, IPO4, IPO5, IPO7, IPO8, IPO9, IRS4, ISOC1, ITCH, KCTD6, KHDRBS1, KHSRP, KIF2A, KIF2C, KPNA1, KPNA2, KPNB1, LANCL2, LARP1, LARS1, LAS1L, LDHA, LDHB, LMNB1, LTV1, MACROH2A1, MACROH2A2, MAP4, MAT2A, MAT2B, MATR3, MCCC2, MCM3, MCM5, MCMBP, MDH1, MDN1, MIF, MRPS22, MRPS23, MRPS27, MRPS34, MRPS9, MSH2, MSH6, MT-CO2, MT-CYB, MTHFD1, MTHFD1L, MTX2, MYBBP1A, MYL6, MYO6, NACA, NAP1L1, NAP1L4, NCKAP1, NDUFB10, NDUFS1, NDUFV1, NEDD4, NEDD4L, NEK9, NKRF, NME1, NOL9, NOSIP, NPM1, NTPCR, NUCKS1, NUCLEOLIN, NUDC, NUDT16L1, NUMA1, NUP155, NUP205, NUP93, OPA1, PA2G4, PABPC1, PABPC4, PAF1, PAICS, PALLD, PARK7, PARP1, PAWR, PBDC1, PCBP1, PCBP2, PCMT1, PCNA, PDAP1, PDCD2L, PDCD4, PDIA6, PEF1, PELO, PELP1, PEX11B, PFAS, PFDN2, PFN1, PFN2, PGAM5, PGRMC1, PHB1, PHB2, PHF5A, PHGDH, PKM, PLS3, PM20D2, PNO1, POLR2A, POLR2B, POLR2G, POLR2H, POP1, PPA1, PPAT, PPIA, PPIB, PPP2R2A, PRDX1, PRDX2, PRDX3, PRDX4, PRDX6, PRKAG1, PRKDC, PRMT1, PRMT3, PRMT5, PRPF19, PRPF8, PRRC2B, PRRC2C, PSMC5, PSME1, PSME2, PSME3, PTBP1, PTER, PTMA, RACK1, RAN, RANBP2, RANGAP1, RARS1, RBBP4, RBM14, RBM39, RCC2, RFC2, RFC3, RFC4, RIOK1, RIOK2, RMND1, RNF2, RPL10, RPL10A, RPL11, RPL12, RPL13, RPL14, RPL15, RPL17, RPL18, RPL18A, RPL21, RPL22, RPL23, RPL23A, RPL24, RPL26, RPL27, RPL27A, RPL28, RPL3, RPL30, RPL31, RPL32, RPL34, RPL35A, RPL36, RPL37A, RPL38, RPL4, RPL5, RPL6, RPL7, RPL7A, RPL8, RPL9, RPLP2, RPN1, RPN2, RPRD1A, RPRD1B, RPS11, RPS12, RPS13, RPS14, RPS15A, RPS16, RPS17, RPS18, RPS19, RPS2, RPS20, RPS21, RPS23, RPS24, RPS25, RPS27, RPS27L, RPS28, RPS29, RPS3, RPS3A, RPS5, RPS6, RPS7, RPS8, RPS9, RPSA, RRM1, RRM2, RSF1, RTCB, RUVBL1, RUVBL2, SAFB, SDHA, SEC23A, SEC24C, SEC61A1, SEC61B, SENP3, SERBP1, SERPINH1, SF3B1, SF3B3, SFN, SIAH1, SKIC3, SKIC8, SLC16A1, SLC25A1, SLC25A11, SLC25A13, SLC25A3, SLC25A5, SLC25A6, SMAP1, SMARCA5, SMC2, SMC4, SND1, SNRNP200, SNRNP40, SNRPA, SNRPA1, SNRPD1, SNRPD2, SNRPD3, SNRPF, SRP19, SRP68, SRP72, SRPRB, SRSF1, SRSF3, SRSF5, SRSF6, SRSF7, SRSF9, SSR4, SSRP1, STAU1, STOML2, STRAP, STT3A, STXBP4, SUPT16H, SUPT5H, SUPT6H, SYNCRIP, TASOR, TCP1, TECR, TEX10, THRAP3, TMED1, TMED10, TMED9, TMEM33, TMEM43, TMPO, TNPO1, TOP1, TOP2A, TOP2B, TPI1, TPM3, TRA2A, TRAP1, TRAPPC1, TRAPPC10, TRAPPC14, TRAPPC2L, TRAPPC3, TRAPPC4, TRAPPC5, TRAPPC6B, TRAPPC9, TRIM26, TRIM28, TRMT112, TSLIG3A, TSR1, TTLL12, TUBA1B, TUBB, TUBB4B, TUFM, TXLNA, TXN, TXNDC5, UBA1, UBTF, UCK2, UNC45A, UQCR10, UQCRB, UQCRC1, UQCRC2, USP9X, VCP, VDAC1, VDAC2, VDAC3, VPS28, WDR18, WDR77, WRNIP1, WWOX, WWP1, WWP2, XPO1, XPOT, XRCC5, XRCC6, XRN2, YBX1, YTHDF2, YWHAE, YWHAG, YWHAH, YWHAZ, ZC3HAV1, ZC3HAV1L, ZNF207, ZNF280C
Column: mmc5.xlsx-UL56_1-207_-GFP-Gene_names; mmc5.xlsx-GFP-UL56_1-234-Gene_names
Caption: was performed using cells expressing GFP-tagged pUL56 or GFP alone (Figures 3A and S3; **Table S4**)  Table S4. Identification of Cellular Interaction Partners of pUL56, Related to Figure 3Spreadsheet listing the SILAC ratios and statistical analysis of proteins quantified in pull-downs of pUL56 followed by mass spectrometry (IP-MS). Two different constructs of pUL56 encompassing either the full-length protein or its cytoplasmic domain were tested and the respective results are listed in separate tabs

Paper: PMC7539533 (part 1 of 2)
